Paper: PMC8224226
Gene lists read by software from the paper's tables and supplementary files (Rummagene). Names were converted to human gene symbols, whatever the organism studied; row order is not kept.

Column: Table_3.xlsx-Screening_of_DEPs-GenName
Caption: The names of the repository/repositories and accession number(s) can be found in the article/ **Supplementary Material**  Click here for additional data file
Genes (106): RTN1 PRR36 PRELP ITM2C SERPINI1 GABRA1 ANLN HSPB1 ALDH1A1 RPL35 PREPL PIK3R4 ATAD1 GAPVD1 ARL2 ABHD16A RPL8 ETHE1 ADSS2 BASP1 SV2B UQCRC1 COL6A3 PIGK SNCB ITPK1 IQSEC1 YWHAB TFG RIMS1 DBNL STXBP5 NEFH MAP2 GNG4 COL1A1 QDPR PPIA PDE1B ACTR3 PPM1E RPL4 RPS8 MRPL2 VPS29 TH DYNLRB1 FKBP11 CD47 KRT1 RUVBL2 MARCKS GNAZ PRDX4 ATG9A PSMA3 SRSF7 APOA1 PHACTR1 FLNC UBE2K PRDX6 H1-4 MAG CRIP2 RPL24 TPM1 GFAP THY1 RPS28 CBR1 CALM2 COXFA4 GAP43 LAMTOR2 OPALIN ANXA2 SFXN5 NCEH1 UQCRH RPLP1 DBI CYRIB CHP1 PALB2 CDS2 BCAS1 CAB39 ASAP1 GOT1 AP1B1 SLC25A4 CLDN12 SNAP25 DNAJB1 TARDBP VDAC3 SERINC1 BAG6 CSTB MGLL MRPL28 RPL3 MOG H1-0 CLIC4
